Paper: PMC11217617
Gene lists read by software from the paper's tables and supplementary files (Rummagene). Names were converted to human gene symbols, whatever the organism studied; row order is not kept.

Column: mmc3.csv--V1
Genes (50): PDGFD, PALLD, FHOD3, MET, HMMR, KIF14, CDC20, CCNA2, CENPU, CDKN3, BUB1B, KIF20A, CCNB1, GINS2, FGD6, SPC25, ZWINT, SPRED2, CCNB2, UCHL1, PRKAR2B, KIF4A, NEIL3, OIP5, ASPM, HJURP, KIF2C, DMD, CCNE2, ASB13, DLGAP5, KANK2, ATAD2, PBK, PRC1, SUGCT, ECT2, TJP2, KANK1, IGF2BP3, CEP55, CTNNAL1, MME, TTK, AICDA, MYBL1, TPX2, E2F8, SPRR3, RGS13

Column: mmc3.csv--V2
Genes (49): SKAP1, CD52, LTB, PPP1R16B, ITM2A, CRLF3, DENND2D, CD2, HLA-E, BACH2, BMAL1, TRAF3IP3, LPXN, ID2, CD3D, EVI2A, LAT, TRAT1, ICOS, LCK, LCP2, HERC1, ARHGEF6, GPR171, CLEC2D, NCOR2, CYTIP, GPR18, CHI3L2, FRY, LAPTM5, SH2D1A, CD28, ZFP36L1, SLAMF1, PDE4D, ITPKB, BTG1, PLXDC1, IER3, ST6GAL1, LRRN3, CD53, CD247, CD69, ABLIM1, SATB1, LBH, ZBED5

Column: mmc3.csv--V3
Genes (41): H1-2, MT-ND2, HMGB3, KDM5D, CD1A, AKR1C3, H4C5, H2AC4, UTY, MTPN, HNRNPA2B1, CD1E, H4C8, PET100, H2AC14, MT-ND6, H2BC9, DNTT, MCM8, TYMS, CD1B, TCEAL3, H4C11, GXYLT2, HMGN2, EIF1AY, KCNJ4, HMGB2, RRM2, RAG1, H3C8, H4C13, H2BC14, PTMA, CD1C, MT-ATP6, GJC1, H2BC12L, H3C11, LRRN1, H2AC8

Column: mmc3.csv--V4
Genes (45): RAB11FIP1, PKD2, DUSP4, MYB, NEBL, CTLA4, S100A4, PTGER2, PLS3, APLP2, TNFRSF9, TRIB1, RAB37, CSF2RB, GJB6, CCR6, ATP1B1, CXCR6, PMCH, ZNF662, SOCS2, RGS2, PFKFB3, TMEM62, ADAM19, TOX2, IL1R2, CISH, TIGIT, PDE4A, FANK1, NIBAN1, IL1R1, CAMK2N1, IL2RA, DUSP6, ZDHHC23, LAIR2, VMP1, RTKN2, TMT1A, TNFRSF1B, CLDND1, TWIST1, NACC2

Column: mmc3.csv--V5
Genes (46): MT-ND6, CCNB1, CD1C, MAP1A, MYB, PXYLP1, SATB1, CCR9, SH3TC1, KCNJ4, BUB1B, HNRNPAB, CD8A, GLUL, AEBP1, PTTG1, HMGN2, RAG2, KDM5D, RAG1, NUCB2, EIF1AY, CD1A, HSPD1, RCAN1, SMIM24, HNRNPA2B1, GXYLT2, PTMA, DNTT, TUBA1C, CD1B, HSP90AA1, UHRF1, CD1E, RTL6, DLGAP5, HMGB2, MND1, TFDP2, CHRNA3, CPVL, HMGB1, TUBB, RRM2, FABP5

Column: mmc3.csv--V6
Genes (50): CCNB1, H2AZ2, KIR2DL4, ASPM, ATP5PD, BUB1, TUBA1C, CLEC2B, ZWINT, RRM2, KIF15, CCNB2, TUBB, PBK, CCR1, CDKN2D, PKM, NDUFA13, HSP90AB1, CKS2, DLGAP5, RNF167, CEP55, BANF1, FTL, UQCRFS1, ALDOA, ARPC1B, LGALS1, CENPU, KIF11, ATP5PB, GZMA, PCLAF, NUSAP1, TUBB4B, MANF, ENO1, TUBA1B, SNRPA, GINS2, CD38, KPNA2, CDK1, GNLY, BUB1B, HJURP, PRF1, ADSL, STMN1

Column: mmc3.csv--V7
Genes (49): KLF6, TNFRSF1B, TWIST1, RAB11FIP1, TMEM200A, HLA-DPA1, MYBL1, ITM2B, TIGIT, KLF2, ITGAM, HBEGF, GZMB, HMGB2, IL17RB, PDE4B, OLAH, FAS, TLR1, RTKN2, RGS1, LRRC32, CCR2, CTSH, DDX60, ADA2, MAP3K8, TRADD, ADAM19, GZMA, IL2RA, MB21D2, PMCH, TUBB2A, MEOX1, TGFBR3, PTGER2, SGK1, FKBP11, CSF2RB, P2RY14, BASP1, TRIM22, CCND2, KAT2B, CXCL8, CXCL9, CISH, FRMD4B

Column: mmc3.csv--V8
Genes (45): FAU, ISG15, ANP32B, KLRB1, GZMB, PPIA, DDX5, HSPA6, FCMR, LYZ, HLA-A, MT-ND6, HLA-DPA1, EEF1D, IFITM1, NPM1, ACTG1, HLA-DRB4, LIPA, NUCB2, MT-ATP6, B2M, HLA-DRA, TPT1, CFL1, EEF1A1, NACA, PTMA, DUSP1, TUBA1B, CCL5, OPHN1, NOP53, RACK1, LDHA, MT-CO2, COX5A, GAPDH, EIF1, HNRNPA2B1, MX1, TMSB10, ACTB, TMSB4X, HUWE1

Column: mmc3.csv--V9
Genes (46): PGK1, SQOR, RACGAP1, FDFT1, FDPS, PTTG1, PPIA, CEP55, CLIC1, HMMR, H2AZ1, MTHFD1, PLP2, PSMB9, CCT7, PDIA6, ENO1, EXOC3, TUBB, IMPDH2, ALDOA, GAPDH, DARS1, RAD51AP1, CCT8, CDC20, SMS, PSMA1, PARK7, CCT4, MT-CO1, STMN1, PCLAF, TPI1, ATP5F1B, STAT1, LDHA, ACTR3, SMC4, MCM6, HMGB2, TUBA1C, PCNA, PGAM1, ENO2, HNRNPA2B1

Column: mmc3.csv--V10
Genes (42): TGFBI, AKAP17A, CD74, LIPA, SDCBP, FTL, CCL22, LGALS3, MT-ND4, VMP1, HADHB, ABCC3, FABP4, TENT2, NGLY1, HEXB, IL1RN, APOC1, ACTB, NFXL1, ZFYVE16, CD300A, FABP5, GALNT12, MPRIP, HUWE1, RAB11FIP1, ABCG1, GSTT1, ATP1B3, CAP1, STARD7, B2M, SIRAL2, EGFR, NISCH, MAL, PLIN2, ADM, MT-ND6, MMP12, TMED9

Column: mmc3.csv--V11
Genes (49): NUF2, HMGCR, EPAS1, CTLA4, TOX2, RAB13, STK26, BUB1B, SYNGR3, CEP55, ETS1, ZC3H12D, ZBED2, TOP2A, DUSP6, ZNF282, SCP2, NDFIP2, CD3D, DLGAP5, UBE2F, EGR3, EGR2, IFNG, ASPM, SLC1A4, MTHFD2, GZMB, LAG3, KIF15, DTL, CCNB2, DENND2D, SQOR, P2RX5, DDIT4, TRIB1, SMCO4, RAD51AP1, ALDOA, RRM2, APOBEC3B, PCLAF, STRIP2, SLC27A2, MMADHC, PRDX3, UBB, TNFRSF9

Column: mmc3.csv--V12
Genes (49): TMEM131L, KIF18B, GUCY1B1, GNA15, CD3D, TYMS, NUSAP1, ATIC, GZMB, SYK, GTF3A, DNTT, RAG1, IRF8, PTP4A2, MCM2, SAC3D1, JCHAIN, CD99, GUK1, MCM7, GAPDH, MCM6, HLA-DPA1, FXYD2, BUB1B, TLR7, MZB1, DTL, RAG2, CCNB2, MYB, GUCY1A1, SLC1A4, TFDP2, GAS7, NINL, CBFA2T3, NOTCH1, ADA, FABP5, MAL, CPVL, DEFA6, CD1B, ENPP2, CEP70, CD1A, TOP2A

Column: mmc3.csv--V13
Genes (47): CAPN2, GPR171, GZMA, GIMAP8, FOXO1, FARS2, FOS, UBA52, GPR155, FBLN7, EPHA1, ISG20, IFITM1, GBP2, GIMAP7, HLA-B, RGS1, CCR7, MEOX1, SELL, IFI44L, PRRT3, PDE3B, NOG, RSAD2, SLC18A2, GIMAP4, IL7R, CTSL, RHOU, RGS2, ESYT1, TCF3, EPSTI1, LRRN3, OAS1, SELPLG, ZBTB24, FGFBP2, PLAC8, TCEA3, NELL2, TMEM204, DNAJC15, RAB33A, IL12RB1, DNAJB1

Column: mmc3.csv--V14
Genes (47): CETN3, DTX3L, CSGALNACT2, RSAD2, IFIT1, IFI44, ISG15, KPNA2, PRKAR1A, YY1, LGALS3BP, USP18, ETFRF1, TSPAN13, XAF1, MX1, MT-ND6, IFI44L, ZNF107, HLA-DQB1, AMFR, CMPK2, DDX60, UQCR11, TMA7, ZNF800, UBE2D1, CD69, OAS1, CHMP5, FNTA, MORC3, DCK, EPSTI1, NDUFA5, TLR7, STAT1, IFITM1, IRF7, RAP2C, KRR1, CCNG2, H2BC5, COMMD8, ELL3, TMEM60, TMEM123

Column: mmc3.csv--V15
Genes (50): PIK3C2B, ITGB2, MGST2, GAPDH, GSTT1, CTSD, PDIA6, LGALS1, MAT2A, PYCARD, ENO1, THBD, FTH1, MYL6, GPX1, PIK3CD, ADORA3, VAMP8, SASH3, OSTC, TUBA1C, ALDOA, HLA-DRB4, COX6B1, TYROBP, CD52, DAD1, FCER2, TMSB10, CRELD2, ODC1, TUBB6, GAA, CD300A, BLVRB, FCGRT, PPIB, SPATA24, ACTB, TSLIG3A, ZNF548, HMGN2, FCGR2B, HLA-B, APEX1, TMSB4X, HHEX, EGFR, TRIB1, S100A13

Column: mmc3.csv--V16
Genes (50): DYNLL1, HMGN1, COX6A1, FTL, CORO1A, EIF3E, SYPL1, RAC2, FBL, PGAM1, NDUFC1, VIM, CD52, PPIB, CYBA, UQCRB, ISG20, SELL, EIF1AX, SSR2, EEF1D, PABPC1, ALAS2, HLA-E, P2RX5, CXCR4, RBM3, ETS1, HLA-DQB1, HBD, ACTR2, S100A8, TMBIM6, TCAP, FAU, SEL1L3, SNRPG, HLA-DMA, YWHAB, NACA, TMSB10, COX7C, VOPP1, KIF1C, UBC, HNRNPA2B1, HLA-A, NDUFA1, ADD3, HMGB2

Column: mmc3.csv--V17
Genes (49): AHNAK, KLRD1, CD83, FOSB, CCL4, CRTAM, EFNB2, HLA-DQA1, NR4A2, ERRFI1, IFNG, GZMH, ALDH2, IDI1, ANXA1, PPP1R2C, RGCC, APOC2, TUBA4A, TP53INP2, NOCT, GZMA, HLA-DPA1, S100A4, ITGAM, GZMB, BCL2A1, LYZ, EIF1AY, SERPINA1, GNLY, TENT5C, NKG7, TUBA1C, C3, EIF4A3, MAP3K8, ODC1, NFKBIA, ARL4A, TFRC, CPVL, SIK1, ZNF331, GZMK, KLF6, APOC1, EIF1, NR4A3

Column: mmc3.csv--V18
Genes (44): HNRNPH1, PCLAF, MEOX1, RAB11FIP1, DUSP4, HLA-C, PMCH, CSF2RB, CXCR6, VMP1, RRM2, YWHAZ, CCR2, CCR6, CLDND1, NIBAN1, RGS1, KLRB1, SMCHD1, RTKN2, TOX, TOP2A, CDCA7, KDM5D, HLA-DQB1, IL1R1, TIGIT, IL2RA, MELK, TNFRSF1B, FANK1, STAM, LGALS3, IL1R2, IL2RB, KPNA2, FAS, KIF11, FRMD4B, TRIB1, OAZ1, PLEKHB2, NUSAP1, HMMR

Column: mmc3.csv--V19
Genes (49): HLA-A, CRIP1, BTG2, NFKBIA, UBB, EGR3, TUBA1A, UBC, HSP90AA1, NACA, UCP2, HNRNPK, MCL1, PABPC1, NUCLEOLIN, JUND, AHNAK, COX4I1, ACTB, CD200, VIM, EEF2, NFATC1, NPM1, GAPDH, B2M, DDX21, PTPRC, OTUD4, EZR, EIF4G2, KDM6B, TGFBR2, PGAM1, ARPC2, FAU, EEF1A1, EGR2, TNF, SLA, RBM3, SLC7A5, IER2, HLA-F, TMSB4X, IER3, DUSP2, HMGN2, CD2

Column: mmc5.csv--V1
Genes (50): EIF3L, NFKB1, ACOT9, TAP1, MX2, SAMD9L, USP18, CD38, AKR1C3, B2M, SRSF4, NT5C3A, HLA-DRB4, TFDP2, SQSTM1, SLC25A6, RSAD2, ATF4, CMPK2, KARS1, ISG15, HLA-C, ODC1, TNFSF10, MLLT11, NACA, CCR7, MX1, RRAGC, CXCL10, NMB, PPIA, SRXN1, NCF2, IFITM1, CCNG1, MYOF, ISG20, HLA-DRA, SP110, CIRBP, EIF3F, HLA-E, PLAC8, DNTTIP2, IFI44L, RAB29, CSRP2, IFIT1, HERC5

Column: mmc5.csv--V2
Genes (48): DCK, ACTB, UBB, TXN, TNFAIP8, ANXA2, EVI2A, CCL18, MTHFD2, MAFB, TUBA1A, FCGR2B, RB1, GCH1, CSRP2, CDKN1B, SEC22B, UBE2F, ADM, CSTA, MMP9, PPBP, IRF2BPL, IFIT1, MRFAP1, LAP3, HLA-DPA1, PLSCR1, GSAP, ITM2B, HLA-DQB1, CMPK2, RAB13, HUWE1, RGL1, B2M, MMP12, CHSY1, CXCL8, HLA-DQA1, CD74, ZFAND5, CCL8, PGAM1, CEBPB, CCR5, HLA-DPB1, EGFR

Column: mmc5.csv--V3
Genes (47): GBP1, CXCL11, IL32, TNFSF10, IL15RA, BATF2, CXCL10, APOL4, CD38, SERPING1, IL12B, IL27, PLAAT4, CALHM6, AIM2, PSMB9, CCND2, CCL19, HAPLN3, SYNPO2, CFB, ETV7, PRKAR2B, CXCL9, RSAD2, IFIT3, MT1M, SPP1, ANKRD22, IDO2, GBP5, ISG20, SUCNR1, E2F7, GBP3, CCL8, SLC6A12, GBP4, VAMP5, HLA-DQB1, RAB12, ITGB8, IFI27, NEURL3, LRRK2, IDO1, SERPINB7

Column: mmc5.csv--V4
Genes (46): CACNA2D3, SLC18B1, CDA, ARL4C, P2RY8, NR4A1, PROK2, CLEC2B, ASGR1, SELL, EGR3, GPR160, MS4A6A, CD1D, ICAM3, PECAM1, EGR1, LGALS2, PGM1, JAML, BTG1, BCL10, IMPA2, CD4, RNASE2, SLC24A4, ZNF395, LY86, RGS2, FOSB, ADD3, SYTL1, F13A1, NR4A2, EIF4G3, DPEP2, TMEM154, MXI1, KLF4, TMT1A, RBP7, P2RY13, ITGA4, SIK1, SMARCD3, TESC

Column: mmc5.csv--V5
Genes (45): CDKN2D, GCH1, PDE4B, BTG1, PLAC8, SELL, S100A12, PTGS2, CDKN1C, MXD1, RBP7, PID1, HPSE, IFITM3, VCAN, OLIG1, ZBTB24, RNASE2, CACNA2D3, ALDH1A1, DDIT4, IFI44L, HLA-DQB1, NR4A2, FPR1, VNN2, RGS2, G0S2, MAP3K7CL, HAL, IFITM1, STK17B, SIK1, FOSB, CXCL3, FFAR2, SERPINB2, ID1, IFITM2, CD244, RNF103, DUSP1, HP, RPH3A, PROK2

Column: mmc5.csv--V6
Genes (49): CCL4, TYROBP, PGD, SPP1, CXCL10, FTH1, CHI3L1, LYZ, GPNMB, HLA-DRA, FUCA1, GAPDH, CD74, ACTB, LGALS1, TNFAIP6, MT1HL1, HMOX1, IFITM3, IFIT2, CCL17, NFKBIA, XPO6, TMSB10, MT1H, IL1B, RNASE1, BASP1, LILRA3, HLA-DPA1, CTSL, MT2A, PSAP, OAZ1, GLUL, HLA-A, LIPA, SORL1, S100A10, S100A8, HCAR3, LGMN, MT-ND4, MT1X, FTL, S100A9, EEF1A1, HMGN2, CST3

Column: mmc5.csv--V7
Genes (49): FOLR2, IGFBP2, SERPINF1, SLC40A1, CCL26, FGF13, MYO1G, IFITM2, P2RY13, MAP1LC3C, MAFB, IGFBP4, C3AR1, CD163L1, MS4A4A, CLEC4G, SELENOP, CD14, HLA-DRB4, MSRB2, SCARB1, AP2A2, RNASE1, CNRIP1, IFITM3, PLAU, CCL23, CREM, GFRA2, PLTP, MAP7, MAGED1, CCL8, TMEM176A, S100A9, CCL24, PDCD1LG2, GPR34, CFH, SIGLEC1, LGALS3BP, C1QC, GPR171, AKR1B1, OLFML2B, DHRS2, CD59, COLEC12, SIPA1L1

Column: mmc5.csv--V8
Genes (49): NR1D2, EIF1B, IL1R2, RNASE1, TIMP1, GIMAP7, CLC, MS4A6A, IRF2BPL, GPR171, CPVL, NLRP3, CCL26, C3AR1, HLA-DRB4, HLA-DQB1, FCGR2B, HSPA5, EVI2A, MAFB, SUCNR1, SELL, CD2, GSAP, NCOR2, TMEM71, CFD, CLEC12A, KCTD12, GLUL, ABCA6, CD14, CCL23, SATB1, SELENOP, GZMK, TMEM176B, ETS2, CCL18, LCP2, HLA-DMB, MS4A7, CFH, CRIM1, LGMN, MS4A4A, HLA-DMA, CDKN1B, NUCB2

Column: mmc5.csv--V9
Genes (44): CH25H, CD1B, TFEC, HLA-DPA1, LIPA, SLAMF7, CD69, MYOF, CALHM6, CD74, PSTPIP2, CXCL10, TIMM10, VAMP5, CCL4, CXCL9, CCL7, P2RY14, MSR1, PLAU, RHOH, RALGDS, GBP4, CCL2, CREM, HLA-DMA, HLA-DRA, CCRL2, CCL8, M6PR, SLAMF8, IDO1, MRC1, TIFA, SMCO4, RAB12, FPR3, LAP3, GPR84, F3, CTSL, BATF2, CD274, ANKRD22
